Paper: PMC7017577
Source: Rummagene, which extracts columns of genes from supplementary tables. Genes are given as human symbols even where the study used another organism, and not in the table's order.

Column: 12885_2020_6608_MOESM1_ESM.xls-Table_S1-Table_S1_Comparison_between_control_and_pure_invasive_ductal_carcinoma_Differentially_expressed_genes_are_in_bold; 12885_2020_6608_MOESM1_ESM.xls-Table_S2-Table_S2_Comparison_between_control_and_pure_ductal_carcinoma_in_situ_Differentially_expressed_genes_are_in_bold; 12885_2020_6608_MOESM1_ESM.xls-Table_S3-Table_S3_Comparison_between_pure_carcinoma_ductal_in_situ_and_pure_invasive_ductal_carcinoma_Differentially_expressed_genes_are_in_bold; 12885_2020_6608_MOESM1_ESM.xls-Table_S4-Table_S4_Comparison_between_invasive_ductal_carcinoma_of_mixed_lesions_and_pure_invasive_ductal_carcinoma_Differentially_expressed_genes_are_in_bold; 12885_2020_6608_MOESM1_ESM.xls-Table_S5-Table_S5_Comparison_between_ductal_carcinoma_in_situ_of_mixed_lesions_and_pure_invasive_ductal_carcinoma_Differentially_expressed_genes_are_in_bold; and 4 more
Caption: Eleven comparisons were made two-by-two to obtain the DEGs (p-value ≤0.0**1**)  Additional file 1: Table S1. Comparison between control and pure invasive ductal carcinoma. Differentially expressed genes are in bold. Table S2. Comparison between control and pure ductal carcinoma in situ. Differentially expressed genes are in bold. Table S3. Comparison between pure carcinoma ductal in situ and pure invasive ductal carcinoma. Differentially expressed genes are in bold. Table S4. Comparison between invasive ductal carcinoma of mixed lesions and pure invasive ductal carcinoma. Differentially expressed genes are in bold. Table S5. Comparison between ductal carcinoma in situ of mixed lesions and pure invasive ductal carcinoma. Differentially expressed genes are in bold. Table S6. Comparison between pure ductal carcinoma in situ and ductal carcinoma in situ of mixed lesions. Differentially expressed genes are in bold. Table S7. Comparison between pure ductal carcinoma in situ and invasive ductal carcinoma of mixed lesions. Differentially expressed genes are in bold. Table S8. Comparison between control and ductal carcinoma in situ of mixed lesions. Differentially expressed genes are in bold. Table S9. Comparison between pure ductal carcinoma in situ of mixed lesions and invasive ductal carcinoma of mixed lesions. Differentially expressed genes are in bold. Table S10. Comparison between control and invasive ductal carcinoma of mixed lesions. Differentially expressed genes are in bold. Table S11. Comparison between noninvasive and invasive groups. Differentially expressed genes are in bold
Genes (770): ABL1, ACAD9, ACVR1B, ACVR1C, ACVR2A, AFDN, AGK, AKT1, AKT2, AKT3, ALK, ALKBH2, ALKBH3, AMER1, AMH, AMMECR1L, ANGPT1, APC, APH1B, AR, ARID1A, ARID1B, ARID2, ARMH3, ARNT2, ASXL1, ATM, ATR, ATRX, AXIN1, AXIN2, B2M, BAD, BAIAP3, BAMBI, BAP1, BAX, BCL2, BCL2A1, BCL2L1, BCOR, BDNF, BID, BIRC3, BIRC7, BMP2, BMP4, BMP5, BMP6, BMP7, BMP8A, BMPR1B, BNIP3, BRAF, BRCA1, BRCA2, BRIP1, CACNA1C, CACNA1D, CACNA1E, CACNA1G, CACNA1H, CACNA2D1, CACNA2D2, CACNA2D3, CACNA2D4, CACNB2, CACNB3, CACNB4, CACNG1, CACNG4, CACNG6, CALML3, CALML5, CALML6, CAMK2B, CAPN2, CARD11, CASP10, CASP12, CASP3, CASP7, CASP8, CASP9, CBL, CBLC, CC2D1B, CCNA1, CCNA2, CCNB1, CCNB3, CCND1, CCND2, CCND3, CCNE1, CCNE2, CCNO, CCR7, CD14, CD19, CD40, CDC14A, CDC14B, CDC25A, CDC25B, CDC25C, CDC6, CDC7, CDH1, CDK2, CDK4, CDK6, CDKN1A, CDKN1B, CDKN1C, CDKN2A, CDKN2B, CDKN2C, CDKN2D, CEBPA, CEBPE, CHAD, CHEK1, CHEK2, CHUK, CIC, CLCF1, CNOT10, CNOT4, CNTFR, COG7, COL11A1, COL11A2, COL1A1, COL1A2, COL24A1, COL27A1, COL2A1, COL3A1, COL4A3, COL4A4, COL4A5, COL4A6, COL5A1, COL5A2, COL6A6, COMP, CREB3L1, CREB3L3, CREB3L4, CREB5, CREBBP, CRLF2, CSF1R, CSF2, CSF3, CSF3R, CTNNB1, CUL1, CXCL8, CXXC4, CYLD, DAXX, DDB2, DDIT3, DDIT4, DDX50, DHX16, DKK1, DKK2, DKK4, DLL1, DLL3, DLL4, DNAJC14, DNMT1, DNMT3A, DTX1, DTX3, DTX4, DUSP10, DUSP2, DUSP4, DUSP5, DUSP6, DUSP8, E2F1, E2F5, EDC3, EFNA1, EFNA2, EFNA3, EFNA5, EGF, EGFR, EIF2B4, EIF4EBP1, ENDOG, EP300, EPHA2, EPO, EPOR, ERBB2, ERCC2, ERCC3, ERCC6, ETS2, ETV1, ETV4, ETV7, EYA1, EZH2, FAAP24, FANCA, FANCB, FANCC, FANCE, FANCF, FANCG, FANCL, FAS, FASLG, FBXW7, FCF1, FEN1, FGF1, FGF10, FGF11, FGF12, FGF13, FGF14, FGF16, FGF17, FGF18, FGF19, FGF2, FGF20, FGF21, FGF22, FGF23, FGF3, FGF4, FGF5, FGF6, FGF7, FGF8, FGF9, FGFR1, FGFR2, FGFR3, FGFR4, FLNA, FLNC, FLT1, FLT3, FN1, FOS, FOSL1, FOXL2, FOXO4, FST, FUBP1, FUT8, FZD10, FZD2, FZD3, FZD7, FZD8, FZD9, GADD45A, GADD45B, GADD45G, GAS1, GATA1, GATA2, GATA3, GDF6, GHR, GLI1, GLI3, GNA11, GNAQ, GNAS, GNG12, GNG4, GNG7, GNGT1, GPATCH3, GPC4, GRB2, GRIA3, GRIN1, GRIN2A, GRIN2B, GSK3B, GTF2H3, GZMB, H2AX, H3-3A, H3-5, H3C10, H3C2, H3C8, HDAC1, HDAC10, HDAC11, HDAC2, HDAC3, HDAC4, HDAC5, HDAC6, HELLS, HES1, HES5, HGF, HHEX, HHIP, HMGA1, HMGA2, HNF1A, HOXA10, HOXA11, HOXA9, HPGD, HRAS, HSP90B1, HSPA1A, HSPA2, HSPA6, HSPB1, IBSP, ID1, ID2, ID4, IDH1, IDH2, IFNA17, IFNA2, IFNA7, IFNG, IGF1, IGF1R, IGFBP3, IKBKB, IKBKG, IL10, IL11, IL11RA, IL12A, IL12B, IL12RB2, IL13, IL13RA2, IL15, IL19, IL1A, IL1B, IL1R1, IL1R2, IL1RAP, IL20RA, IL20RB, IL22RA1, IL22RA2, IL23A, IL23R, IL24, IL2RA, IL2RB, IL3, IL3RA, IL5RA, IL6, IL6R, IL7, IL7R, INHBA, INHBB, IRAK2, IRAK3, IRS1, ITGA2, ITGA3, ITGA6, ITGA7, ITGA8, ITGA9, ITGB3, ITGB4, ITGB6, ITGB7, ITGB8, JAG1, JAG2, JAK1, JAK2, JAK3, JUN, KAT2B, KDM5C, KDM6A, KIT, KITLG, KLF4, KMT2C, KMT2D, KRAS, LAMA1, LAMA3, LAMA5, LAMB3, LAMB4, LAMC2, LAMC3, LAT, LEF1, LEFTY1, LEFTY2, LEP, LEPR, LFNG, LIF, LIFR, LIG4, LRP2, LTBP1, MAD2L2, MAML2, MAP2K1, MAP2K2, MAP2K4, MAP2K6, MAP3K1, MAP3K12, MAP3K13, MAP3K14, MAP3K20, MAP3K5, MAP3K8, MAPK1, MAPK10, MAPK12, MAPK3, MAPK8, MAPK8IP1, MAPK8IP2, MAPK9, MAPT, MCM2, MCM4, MCM5, MCM7, MDC1, MDM2, MECOM, MED12, MEN1, MET, MFNG, MGMT, MLF1, MLH1, MLLT3, MMP3, MMP7, MMP9, MNAT1, MPL, MPO, MRM2, MRPS5, MSH2, MSH6, MTMR14, MTOR, MUTYH, MYB, MYC, MYCN, MYD88, NASP, NBN, NCOR1, NF1, NF2, NFATC1, NFE2L2, NFKB1, NFKBIA, NFKBIZ, NGF, NGFR, NKD1, NODAL, NOG, NOL7, NOS3, NOTCH1, NOTCH2, NOTCH3, NPM1, NPM2, NR4A1, NR4A3, NRAS, NSD1, NSD2, NSD3, NTF3, NTHL1, NTRK1, NTRK2, NUBP1, NUMBL, NUPR1, OSM, PAK3, PAK5, PAX3, PAX5, PAX8, PBRM1, PBX1, PBX3, PCK1, PCNA, PDGFA, PDGFB, PDGFC, PDGFD, PDGFRA, PDGFRB, PGF, PHF6, PIAS1, PIK3CA, PIK3CB, PIK3CD, PIK3CG, PIK3R1, PIK3R2, PIK3R3, PIK3R4, PIK3R5, PIM1, PITX2, PKMYT1, PLA1A, PLA2G10, PLA2G2A, PLA2G3, PLA2G4A, PLA2G4C, PLA2G4E, PLA2G4F, PLA2G5, PLAT, PLAU, PLCB1, PLCB4, PLCE1, PLCG2, PLD1, PML, POLB, POLD1, POLD4, POLE2, POLR2D, POLR2H, POLR2J, PPARG, PPARGC1A, PPP2CB, PPP2R1A, PPP2R2B, PPP2R2C, PPP3CA, PPP3CB, PPP3CC, PPP3R1, PPP3R2, PRDM1, PRKAA2, PRKACA, PRKACB, PRKACG, PRKAR1B, PRKAR2A, PRKAR2B, PRKCA, PRKCB, PRKCG, PRKDC, PRKX, PRL, PRLR, PRMT8, PROM1, PRPF38A, PTCH1, PTCRA, PTEN, PTPN11, PTPN5, PTPRR, PTTG2, RAC1, RAC2, RAC3, RAD21, RAD50, RAD51, RAD52, RAF1, RASA4, RASAL1, RASGRF1, RASGRF2, RASGRP1, RASGRP2, RB1, RBM45, RBX1, RELA, RELN, RET, RFC3, RFC4, RHOA, RIN1, RNF43, RPA3, RPS27A, RPS6KA5, RPS6KA6, RRAS2, RUNX1, RUNX1T1, RXRG, SAP130, SETBP1, SETD2, SF3A3, SF3B1, SFN, SFRP1, SFRP2, SFRP4, SGK2, SHC1, SHC2, SHC3, SHC4, SIN3A, SIRT4, SIX1, SKP1, SKP2, SLC4A1AP, SMAD2, SMAD3, SMAD4, SMAD9, SMARCA4, SMARCB1, SMC1A, SMC1B, SMC3, SMO, SOCS1, SOCS2, SOCS3, SOS1, SOS2, SOST, SOX17, SOX9, SP1, SPOP, SPP1, SPRY1, SPRY2, SPRY4, SRSF2, SSX1, STAG2, STAT1, STAT3, STAT4, STK11, STMN1, SUV39H2, SYK, TBL1XR1, TCF3, TCF7L1, TCL1B, TET2, TFDP1, TGFB1, TGFB2, TGFB3, TGFBR2, THBS1, THBS4, THEM4, TIAM1, TLK2, TLR2, TLR4, TLX1, TMPRSS2, TMUB2, TNC, TNF, TNFAIP3, TNFRSF10A, TNFRSF10B, TNFRSF10C, TNFRSF10D, TNFSF10, TNN, TNR, TP53, TPO, TRAF7, TRIM39, TSC1, TSHR, TSLP, TSPAN7, TTC31, TTK, U2AF1, UBB, UBE2T, USP39, UTY, VEGFA, VEGFC, VEGFD, VHL, VPS33B, WEE1, WIF1, WNT10A, WNT10B, WNT11, WNT16, WNT2, WNT2B, WNT3, WNT4, WNT5A, WNT5B, WNT6, WNT7A, WNT7B, WT1, XPA, XRCC4, ZBTB16, ZBTB32, ZC3H14, ZIC2, ZKSCAN5, ZNF143, ZNF346, ZNF384

Column: 12885_2020_6608_MOESM1_ESM.xls-Table_S11-Table_S11_Comparison_between_noninvasive_and_invasive_groups_Differentially_expressed_genes_are_in_bold
Genes (769): ABL1, ACAD9, ACVR1B, ACVR1C, ACVR2A, AFDN, AGK, AKT1, AKT2, AKT3, ALK, ALKBH2, ALKBH3, AMER1, AMH, AMMECR1L, ANGPT1, APC, APH1B, AR, ARID1A, ARID1B, ARID2, ARMH3, ARNT2, ASXL1, ATM, ATR, ATRX, AXIN1, AXIN2, B2M, BAD, BAIAP3, BAMBI, BAP1, BAX, BCL2, BCL2A1, BCL2L1, BCOR, BDNF, BID, BIRC3, BIRC7, BMP2, BMP4, BMP5, BMP6, BMP7, BMP8A, BMPR1B, BNIP3, BRAF, BRCA1, BRCA2, BRIP1, CACNA1C, CACNA1D, CACNA1E, CACNA1G, CACNA1H, CACNA2D1, CACNA2D2, CACNA2D3, CACNA2D4, CACNB2, CACNB3, CACNB4, CACNG1, CACNG4, CACNG6, CALML3, CALML5, CALML6, CAMK2B, CAPN2, CARD11, CASP10, CASP12, CASP3, CASP7, CASP8, CASP9, CBL, CBLC, CC2D1B, CCNA1, CCNA2, CCNB1, CCNB3, CCND1, CCND2, CCND3, CCNE1, CCNE2, CCNO, CCR7, CD14, CD19, CD40, CDC14A, CDC14B, CDC25A, CDC25B, CDC25C, CDC6, CDC7, CDH1, CDK2, CDK4, CDK6, CDKN1A, CDKN1B, CDKN1C, CDKN2A, CDKN2B, CDKN2C, CDKN2D, CEBPA, CEBPE, CHAD, CHEK1, CHEK2, CHUK, CIC, CLCF1, CNOT10, CNOT4, CNTFR, COG7, COL11A1, COL11A2, COL1A1, COL1A2, COL24A1, COL27A1, COL2A1, COL3A1, COL4A3, COL4A4, COL4A5, COL4A6, COL5A1, COL5A2, COL6A6, COMP, CREB3L1, CREB3L3, CREB3L4, CREB5, CREBBP, CRLF2, CSF1R, CSF2, CSF3, CSF3R, CTNNB1, CUL1, CXCL8, CXXC4, CYLD, DAXX, DDB2, DDIT3, DDIT4, DDX50, DHX16, DKK1, DKK2, DKK4, DLL1, DLL3, DLL4, DNAJC14, DNMT1, DNMT3A, DTX1, DTX3, DTX4, DUSP10, DUSP2, DUSP4, DUSP5, DUSP6, DUSP8, E2F1, E2F5, EDC3, EFNA1, EFNA2, EFNA3, EFNA5, EGF, EGFR, EIF2B4, EIF4EBP1, ENDOG, EP300, EPHA2, EPO, EPOR, ERBB2, ERCC2, ERCC3, ERCC6, ETS2, ETV1, ETV4, ETV7, EYA1, EZH2, FAAP24, FANCA, FANCB, FANCC, FANCE, FANCF, FANCG, FANCL, FAS, FASLG, FBXW7, FCF1, FEN1, FGF1, FGF10, FGF11, FGF12, FGF13, FGF14, FGF16, FGF17, FGF18, FGF19, FGF2, FGF20, FGF21, FGF22, FGF23, FGF3, FGF4, FGF5, FGF6, FGF7, FGF8, FGF9, FGFR1, FGFR2, FGFR3, FGFR4, FLNA, FLNC, FLT1, FLT3, FN1, FOS, FOSL1, FOXL2, FOXO4, FST, FUBP1, FUT8, FZD10, FZD2, FZD3, FZD7, FZD8, FZD9, GADD45A, GADD45B, GADD45G, GAS1, GATA1, GATA2, GATA3, GDF6, GHR, GLI1, GLI3, GNA11, GNAQ, GNAS, GNG12, GNG4, GNG7, GNGT1, GPATCH3, GPC4, GRB2, GRIA3, GRIN1, GRIN2A, GRIN2B, GSK3B, GTF2H3, GZMB, H2AX, H3-3A, H3-5, H3C10, H3C2, H3C8, HDAC1, HDAC10, HDAC11, HDAC2, HDAC3, HDAC4, HDAC5, HDAC6, HELLS, HES1, HES5, HGF, HHEX, HHIP, HMGA1, HMGA2, HNF1A, HOXA10, HOXA11, HOXA9, HPGD, HRAS, HSP90B1, HSPA1A, HSPA2, HSPA6, HSPB1, IBSP, ID1, ID2, ID4, IDH1, IDH2, IFNA17, IFNA2, IFNA7, IFNG, IGF1, IGF1R, IGFBP3, IKBKB, IKBKG, IL10, IL11, IL11RA, IL12A, IL12B, IL12RB2, IL13, IL13RA2, IL15, IL19, IL1A, IL1B, IL1R1, IL1R2, IL1RAP, IL20RA, IL20RB, IL22RA1, IL22RA2, IL23A, IL23R, IL24, IL2RA, IL2RB, IL3, IL3RA, IL5RA, IL6, IL6R, IL7, IL7R, INHBA, INHBB, IRAK2, IRAK3, IRS1, ITGA2, ITGA3, ITGA6, ITGA7, ITGA8, ITGA9, ITGB3, ITGB4, ITGB6, ITGB7, ITGB8, JAG1, JAG2, JAK1, JAK2, JAK3, JUN, KAT2B, KDM5C, KDM6A, KIT, KITLG, KLF4, KMT2C, KMT2D, KRAS, LAMA1, LAMA3, LAMA5, LAMB3, LAMB4, LAMC2, LAMC3, LAT, LEF1, LEFTY1, LEFTY2, LEP, LEPR, LFNG, LIF, LIFR, LIG4, LRP2, LTBP1, MAD2L2, MAML2, MAP2K1, MAP2K2, MAP2K4, MAP2K6, MAP3K1, MAP3K12, MAP3K13, MAP3K14, MAP3K20, MAP3K5, MAP3K8, MAPK1, MAPK10, MAPK12, MAPK3, MAPK8, MAPK8IP1, MAPK8IP2, MAPK9, MAPT, MCM2, MCM4, MCM5, MCM7, MDC1, MDM2, MECOM, MED12, MEN1, MET, MFNG, MGMT, MLF1, MLH1, MLLT3, MMP3, MMP7, MMP9, MNAT1, MPL, MPO, MRM2, MRPS5, MSH2, MSH6, MTMR14, MTOR, MUTYH, MYB, MYC, MYCN, MYD88, NASP, NBN, NCOR1, NF1, NF2, NFATC1, NFE2L2, NFKB1, NFKBIA, NFKBIZ, NGF, NGFR, NKD1, NODAL, NOG, NOL7, NOS3, NOTCH1, NOTCH2, NOTCH3, NPM1, NPM2, NR4A1, NR4A3, NRAS, NSD1, NSD2, NSD3, NTF3, NTHL1, NTRK1, NTRK2, NUBP1, NUMBL, NUPR1, OSM, PAK3, PAK5, PAX3, PAX5, PAX8, PBRM1, PBX1, PBX3, PCK1, PCNA, PDGFA, PDGFB, PDGFC, PDGFD, PDGFRA, PDGFRB, PGF, PHF6, PIAS1, PIK3CA, PIK3CB, PIK3CD, PIK3CG, PIK3R1, PIK3R2, PIK3R3, PIK3R4, PIK3R5, PIM1, PITX2, PKMYT1, PLA1A, PLA2G10, PLA2G2A, PLA2G3, PLA2G4A, PLA2G4C, PLA2G4E, PLA2G4F, PLA2G5, PLAT, PLAU, PLCB1, PLCB4, PLCE1, PLCG2, PLD1, PML, POLB, POLD1, POLD4, POLE2, POLR2D, POLR2H, POLR2J, PPARG, PPARGC1A, PPP2CB, PPP2R1A, PPP2R2B, PPP2R2C, PPP3CA, PPP3CB, PPP3CC, PPP3R1, PPP3R2, PRDM1, PRKAA2, PRKACA, PRKACB, PRKACG, PRKAR1B, PRKAR2A, PRKAR2B, PRKCB, PRKCG, PRKDC, PRKX, PRL, PRLR, PRMT8, PROM1, PRPF38A, PTCH1, PTCRA, PTEN, PTPN11, PTPN5, PTPRR, PTTG2, RAC1, RAC2, RAC3, RAD21, RAD50, RAD51, RAD52, RAF1, RASA4, RASAL1, RASGRF1, RASGRF2, RASGRP1, RASGRP2, RB1, RBM45, RBX1, RELA, RELN, RET, RFC3, RFC4, RHOA, RIN1, RNF43, RPA3, RPS27A, RPS6KA5, RPS6KA6, RRAS2, RUNX1, RUNX1T1, RXRG, SAP130, SETBP1, SETD2, SF3A3, SF3B1, SFN, SFRP1, SFRP2, SFRP4, SGK2, SHC1, SHC2, SHC3, SHC4, SIN3A, SIRT4, SIX1, SKP1, SKP2, SLC4A1AP, SMAD2, SMAD3, SMAD4, SMAD9, SMARCA4, SMARCB1, SMC1A, SMC1B, SMC3, SMO, SOCS1, SOCS2, SOCS3, SOS1, SOS2, SOST, SOX17, SOX9, SP1, SPOP, SPP1, SPRY1, SPRY2, SPRY4, SRSF2, SSX1, STAG2, STAT1, STAT3, STAT4, STK11, STMN1, SUV39H2, SYK, TBL1XR1, TCF3, TCF7L1, TCL1B, TET2, TFDP1, TGFB1, TGFB2, TGFB3, TGFBR2, THBS1, THBS4, THEM4, TIAM1, TLK2, TLR2, TLR4, TLX1, TMPRSS2, TMUB2, TNC, TNF, TNFAIP3, TNFRSF10A, TNFRSF10B, TNFRSF10C, TNFRSF10D, TNFSF10, TNN, TNR, TP53, TPO, TRAF7, TRIM39, TSC1, TSHR, TSLP, TSPAN7, TTC31, TTK, U2AF1, UBB, UBE2T, USP39, UTY, VEGFA, VEGFC, VEGFD, VHL, VPS33B, WEE1, WIF1, WNT10A, WNT10B, WNT11, WNT16, WNT2, WNT2B, WNT3, WNT4, WNT5A, WNT5B, WNT6, WNT7A, WNT7B, WT1, XPA, XRCC4, ZBTB16, ZBTB32, ZC3H14, ZIC2, ZKSCAN5, ZNF143, ZNF346, ZNF384

Column: 12885_2020_Article_6608.nxml--DEGs
Caption: Among the 6 DEGs found between DCISpure and DCIScomp (FGF**2**)  DEGs between DCISpure and DCIScomp and between invasive and noninvasive groupsDCISpure vs DCIScompUpregulated in DCISpureGAS1LAMC3MAP3K8SFRP1Noninvasive vs invasive groupBCL2L1BMP8ACCNB1CDC25COSMUTYWHSC1Upregulated in noninvasive groupCNTFRCOL6A6DKK1DTX1EFNA5FGF10FGF2FGF7FOSFZD7GLI3GRIA3IGF1IRS1ITGA9ITGB8JAK1JUNKLF4LAMB3LAMC2LEPRLIFRMETNGFRNTRK2PDGFRAPLD1PRKCAPROM1RELNSOX17SOX9SRPY1SRPY2TCF7L1TGFBR2THEM4TNNTSC1TSPAN7
Genes (50): BCL2L1, BMP8A, CCNB1, CDC25C, CNTFR, COL6A6, DKK1, DTX1, EFNA5, FGF10, FGF2, FGF7, FOS, FZD7, GAS1, GLI3, GRIA3, IGF1, IRS1, ITGA9, ITGB8, JAK1, JUN, KLF4, LAMB3, LAMC2, LAMC3, LEPR, LIFR, MAP3K8, MET, NGFR, NSD2, NTRK2, OSM, PDGFRA, PLD1, PRKCA, PROM1, RELN, SFRP1, SOX17, SOX9, TCF7L1, TGFBR2, THEM4, TNN, TSC1, TSPAN7, UTY
